Source: Rummagene, which extracts columns of genes from supplementary tables. Genes are given as human symbols even where the study used another organism, and not in the table's order.

Genes (29): NFKB1, PMAIP1, NFKBIZ, IFIT1, IER3, CD70, MAST3, IFIT2, LY96, CXCL8, CCL20, IFIT3, CD44, NFKBIA, IL32, ISG15, TNFRSF9, CALCB, CDK6, SGPP2, GAL, CD83, TNF, TNC, CXCL2, SLC25A24, TNFAIP3, TMOD1, TNFRSF12A
Column: v1.xml-Table_1-Gene

Genes (9): CD70, NFKBIA, IER3, TNF, CXCL8, CCL20, TNFAIP3, LY96, ISG15
Column: v1.xml-Table_2-Gene

Genes (5): TRAF6, TGFB1, IL12B, IL18, IL10
Column: v1.xml-Table_3-Gene

Genes (14): CCL20, CXCL8, IFIT1, IFIT2, SLC25A24, TNFAIP3, NFKBIA, TNC, ISG15, IER3, IL32, CD70, NFKBIZ, CD44
Column: v1.xml-Table_5-Unnamed_0

Paper: PMC3269563
